Source: Rummagene, which extracts columns of genes from supplementary tables. Genes are given as human symbols even where the study used another organism, and not in the table's order.

Genes (370): ABCC4, ABHD2, ABL2, ADAM10, ADAM9, ADD3, AFF1, AFF2, AGPAT1, AHCYL1, AIF1L, AKAP13, AKAP6, ALS2, AMMECR1, ANKRD12, ANKRD28, AP2B1, ARHGAP26, ARID3B, ARID5B, ARK2C, ARL15, ASAP3, ASIC2, ATG2B, ATP10A, ATP10B, ATP11B, ATP11C, ATP6V1A, BAAT, BBC3, BCL2, BCORL1, BOLL, BRD2, BSN, CACHD1, CACNA1C, CADM2, CALM1, CAMK2D, CBFB, CCDC14, CCDC66, CD44, CD53, CDC42SE1, CDH5, CELF2, CELSR2, CEP350, CHKA, CLTRN, CNNM3, CNOT4, CNTD1, COL11A1, COL1A1, COL24A1, COL5A2, COL5A3, COPZ1, CPA4, CPD, CPEB2, CPLX2, CREB5, CREBL2, CREBZF, CRELD1, CREM, CRLF3, CSNK1G3, CTNND1, CTR9, CYBRD1, DAPK1, DCLK1, DCX, DDAH1, DDIT4L, DIP2B, DLG3, DMD, DMTF1, DNMT3A, DTNA, DTNB, DYRK1B, EGLN1, EGR1, EIF2AK3, ELK1, ELK4, ELMOD1, ENPP1, ENSA, EPB41, ERBB3, ERP44, ESRRG, ETV1, ETV6, FAM111A, FAM117A, FAR1, FBXO16, FGF1, FHDC1, FNDC3B, FOSL2, FRS2, FUT4, GABARAPL1, GABRB3, GALNT7, GARIN1B, GATM, GCNT1, GDF10, GEMIN5, GFPT2, GIGYF2, GLI3, GNS, GOLGA4, GPR180, GRHL2, GRIPAP1, GXYLT1, HABP2, HDAC7, HECTD1, HIP1, HIPK1, HMMR, HOXA5, HSPB7, HTR2C, HTR7, IGF1R, IGFBP5, IL16, IL17RD, IL1RAP, IL6R, IP6K2, ITGA6, ITGB8, ITM2B, ITPR1, JOSD1, KAT7, KCND1, KCNH8, KCNIP1, KCNS2, KIAA1328, KIF3B, KIF9, KLC2, KLF12, KLF13, KLF5, KLHDC10, KRAS, KREMEN2, KRT76, LARP1, LARP4, LASP1, LHX4, LIFR, LIMK1, LMO4, LPAR2, LRBA, LRP12, LTBP2, LTN1, M6PR, MAF, MAP1B, MAP3K20, MAP3K7, MAPK1, MAPK12, MAPK7, MARCHF3, MARCHF5, MARCKS, MBOAT2, MCF2, MED14, MEF2C, MEGF9, MEX3C, MID1, MIER3, MIPOL1, MIX23, MKRN3, MLLT3, MRC2, MRPL52, MRTFB, MSI2, MSL1, MTPN, MYBL2, MYO5A, MYO6, NCAM1, NCOA7, NECAP1, NEURL1, NEXMIF, NFAT5, NFATC1, NFIB, NFXL1, NOVA1, NPR3, NRP2, NRSN1, NSD2, NTRK2, NUAK2, NUDT10, NUMB, NUMBL, OTUD4, PAG1, PAN3, PATJ, PATL1, PC, PCMT1, PDGFRA, PGAP1, PGK1, PHF6, PHTF2, PIAS3, PLAU, PLEKHO2, PPM1E, PPP1R12B, PPP2CB, PPP2R3A, PPP2R5C, PRKCE, PRPF19, PSD3, PSME4, PTBP3, PTGS2, PTPN4, PTPRT, QKI, RAB22A, RAB7A, RAB7B, RALGPS1, RARG, RASGEF1B, RASL10B, RBM24, RBM39, RCHY1, RDH10, REEP3, RETREG2, RICTOR, RIN2, RMND5A, RNF138, RNF6, RSRC2, RTL9, SCAF8, SCAMP1, SEL1L, SH3PXD2A, SIDT1, SINHCAF, SIT1, SIX4, SLC12A6, SLC16A14, SLC16A2, SLC25A15, SLC26A4, SLC30A8, SLC35A4, SLC35F1, SLC38A2, SLC39A10, SMARCD2, SMNDC1, SOBP, SPRY3, SRGAP2, SRSF11, SS18L1, SSH2, ST8SIA4, STAC, STRN3, STXBP1, SVEP1, SYN2, TANC2, TAOK2, TARDBP, TBC1D22B, TCF20, TENT4B, TET1, TET2, THRA, THRB, TIAM1, TK2, TLK2, TMEM121, TMEM127, TMEM132B, TMEM135, TMOD2, TNKS, TNP1, TNS3, TPM3, TPP1, TRAM2, TRAPPC8, TRPS1, TSC22D3, TSHR, TTYH3, TUB, UBE2E3, UBFD1, UNC5A, UPF1, USP45, USP46, USP54, VAPB, VASH1, WIPF2, WSCD1, WWC3, XK, XPO5, ZBTB44, ZC4H2, ZDHHC2, ZDHHC9, ZMYND11, ZNF275, ZNF318, ZNF37A, ZNF583, ZNF607, ZNF705A, ZRANB2
Column: 41598_2019_40167_MOESM3_ESM.xlsx-hsa-mir-143-TARGET_GENE
Caption: by ST5 and ST6 are the same, i.e., hsa-miR-143, which targets 531 genes (Table **S2**)  Table S2

Genes (518): AARS1, ABCA1, ABCG4, ABHD17B, ABHD17C, ABLIM2, ABR, ACBD3, ACSL4, ACTB, ACTG1, ACTR3, ACVR1B, ACVR2A, ADAM19, ADAMTS5, ADCYAP1, ADD3, ADPGK, ADRA2B, AFF2, AGAP1, AGFG1, AGO1, AGPAT3, AHCYL1, AKAP12, AKAP9, AKIRIN1, ALKBH1, AMOT, AMOTL2, ANGPT2, ANKRD28, ANO6, AP1G1, AP2B1, AP3M2, AP3S1, APPBP2, AREL1, ARHGAP24, ARHGAP26, ARHGAP28, ARHGAP5, ARHGAP6, ARID4B, ARL5B, ARMCX3, ARPC5, ASAP2, ATAD2B, ATF1, ATG9B, ATP2B1, ATP6V0B, ATXN2, ATXN7L1, ATXN7L3, BAAT, BACE1, BACH2, BAZ2A, BCL11B, BCR, BIRC2, BLCAP, BLOC1S2, BSN, BZW1, CABP1, CACHD1, CACNB2, CAMK1D, CAMK2D, CAMKK1, CAMSAP2, CAPRIN1, CAPZB, CARMIL1, CASP10, CASZ1, CAV2, CBFB, CC2D1B, CCDC25, CCDC62, CCDC88A, CCL20, CCN2, CCNA2, CCND2, CCNJ, CCNL1, CD47, CD53, CD93, CDC27, CDC37L1, CDH2, CDK6, CDR2L, CFL2, CITED2, CLEC16A, CLINT1, CMTM8, CNOT4, CNOT6L, CORO2B, COXFA4, CPEB1, CPEB3, CPEB4, CREB5, CREBL2, CRISPLD2, CRK, CRKL, CSMD3, CSNK1G1, CSPP1, CSTF3, CTNNBIP1, CTNND1, CUL5, CXCL3, DACH1, DAG1, DAGLA, DCP2, DENND4B, DENND5B, DERL2, DIXDC1, DLG4, DLX6, DNAJB11, DNM3, DOCK9, DOK6, DPH5, DPY19L4, DPYSL2, DRG1, DUSP6, DYRK1A, EBF3, EEA1, EEF1AKMT3, EFNA1, EFNA3, EFNB3, EIF4A2, EIF4B, EIF4EBP2, ELMO1, EPB41L5, EPHB3, EPS15, ERBB4, ERF, ERG, ERLIN1, ERP44, ESR1, ETNK1, ETS1, EXOC8, EYA3, EYA4, F11R, FAM135A, FAM81A, FARP1, FBXL3, FBXO28, FBXO34, FBXO45, FGF5, FGFBP3, FKBP3, FLI1, FLNB, FMNL2, FN1, FNDC3A, FNDC3B, FOXO1, FRS2, FRYL, FSCN1, FUS, FZD4, FZD7, GABARAPL2, GALNT1, GARRE1, GBA1, GCC1, GCC2, GCLM, GFRA1, GGT7, GIGYF1, GK5, GLIS1, GLIS3, GMFB, GPHN, GRB10, GRPEL2, H2AX, HAVCR2, HDAC4, HECW2, HEMK1, HEY1, HHEX, HIC2, HLTF, HOXA1, HOXC11, HS3ST4, HTR2C, HYAL2, IGF1R, INHBB, INO80, IRS1, IRS2, ITGB3, ITGB8, ITPR2, IVNS1ABP, IYD, JPH1, KCNA1, KCNA4, KCNJ12, KCNK1, KDM2B, KDM7A, KIF21A, KLF14, KLF5, KLHDC10, KLHL18, KLHL28, KRT7, LAMP2, LARP4B, LASP1, LDB1, LENG8, LHFPL2, LMBR1L, LNPK, LOX, LPIN2, LRP2, LRRC59, LUZP2, LYVE1, MAF, MAGI2, MAP3K3, MAP4K2, MAP4K4, MAP9, MAPK1, MDFIC, MECP2, MED13, MEGF11, MEST, MFAP3, MKX, MPZL1, MPZL2, MRPL17, MRTFB, MSI2, MTF1, MTMR4, MTX3, MUC1, MYC, MYO1D, MYO5A, MYO6, NAB2, NAV3, NDFIP2, NEDD4L, NEDD9, NEGR1, NET1, NEXMIF, NFE2L1, NFIB, NLGN1, NLN, NR1D2, NR2F2, NR4A2, NR4A3, NRCAM, NRP2, NTN4, NUAK1, NUDT4, NUFIP2, ORC2, OS9, OSBPL9, PAK1, PAK5, PALM2AKAP2, PALS1, PAN2, PAQR9, PARP8, PBX3, PCDH20, PDCD4, PDE11A, PDE7B, PDGFD, PDXK, PEG10, PHF20L1, PHF21A, PHLDB2, PHOX2B, PHRF1, PHTF1, PIGF, PKNOX2, PLAGL2, PLCL2, PLXDC1, PMP22, POGZ, PPFIA3, PPIP5K2, PPP1R9A, PPP3CA, PPP4R3B, PRC1, PRDM10, PRDM2, PRKD3, PRPSAP2, PSD2, PSD3, PTBP3, PTGFR, PTPRT, QKI, QSER1, RAB11FIP4, RAB14, RAB3IP, RAD23B, RAD51B, RAG1, RALGPS1, RAP2B, RAPGEF2, RAPH1, RASA1, RASA2, RASSF5, RBM47, RBPMS, RBPMS2, RC3H1, RCOR1, REEP1, REV3L, RGL1, RGS7, RIMS1, RIN2, RINT1, RNF170, RNF207, RNF216, RNF8, RPS6KA6, RPS6KB1, RREB1, RSPO1, RTKN, RTL9, SACM1L, SBF2, SCAMP3, SCN2A, SCN3A, SEC62, SEMA3A, SEMA6A, SENP1, SENP2, SERTAD2, SGCZ, SH2B3, SH3BGRL2, SIRPA, SKP1, SLC1A2, SLC24A3, SLC25A25, SLC26A9, SLC39A8, SLC4A5, SLC7A8, SLITRK4, SLITRK6, SLN, SMAD3, SMAD4, SMAD5, SNTA1, SNX15, SNX27, SOCS7, SON, SOX11, SOX9, SP8, SPATS2, SPOP, SPSB4, SPTY2D1, SRGAP1, SRGAP2, SS18, SSBP3, SSH2, ST6GALNAC3, STAM, STC1, SUPT7L, SYNJ1, TAFA2, TAGLN2, TBC1D12, TBC1D15, TBC1D22B, TBPL1, TBX15, TENM1, TENT2, TENT4B, TENT5C, TGFBR2, TJP1, TLE4, TLL1, TLN2, TM9SF4, TMEM178A, TMEM255A, TMEM86A, TMEM92, TMEM9B, TMOD1, TNFRSF11B, TOMM40L, TP53BP1, TRAM1, TRIM2, TSPYL4, UBA6, UBE2Z, UBTD2, UBTF, UHRF1, USP31, USP46, UTY, UVRAG, UXS1, VANGL1, VAPA, VASN, VEZF1, VGLL4, VPS54, WDFY3, WDR43, WWC2, XIRP1, XRN1, YES1, YTHDC1, YTHDF2, ZBTB10, ZBTB2, ZBTB33, ZBTB43, ZBTB6, ZC3H11A, ZDHHC8, ZDHHC9, ZFHX4, ZFP2, ZFYVE9, ZNF138, ZNF181, ZNF37A, ZNF384, ZNF423, ZSCAN22, ZSWIM6
Column: 41598_2019_40167_MOESM3_ESM.xlsx-hsa-mir-145-TARGET_GENE
Caption: by ST5 and ST6 are the same, i.e., hsa-miR-143, which targets 531 genes (Table **S2**)  Table S2

Genes (556): ABCG4, ABHD17B, ABI2, ACOX1, ACTC1, ADAM10, ADAM19, ADAMTSL1, ADAMTSL3, ADCY3, ADM, ADRB1, AFF1, AFF3, AFF4, ANKRD13C, ANKRD28, ANO3, ANP32E, AP1G1, APPL1, ARFGEF1, ARHGEF10, ARHGEF17, ARID1B, ARID5B, ARL4C, ARMC1, ARRDC3, ARRDC4, ASB7, ASPH, ATP2A2, ATP6V1B2, ATP8B1, ATRX, ATXN1, ATXN3, AURKA, AXL, B3GALT2, BAZ2A, BAZ2B, BCAT1, BCAT2, BCL11A, BCL11B, BCL2L11, BCO2, BLTP1, BMPR2, BRMS1L, BSDC1, BSN, BTG2, CACNA1C, CACNA1I, CAMK2A, CAMTA1, CAND1, CBFA2T3, CBLN4, CCDC6, CCNC, CCNE2, CCNJL, CCSER2, CD2AP, CD59, CD69, CDC27, CDCA7L, CDH10, CDK16, CDK5R1, CDK6, CDKN1C, CEBPA, CELF2, CEP350, CEP41, CHKA, CHMP7, CHRM2, CHRM5, CHST1, CHST7, CIC, CILK1, CLCN5, CLDN11, CLEC3A, CLK3, CNEP1R1, CNIH1, CNNM4, CNTN4, COG3, COL11A1, COL12A1, COL19A1, COL1A2, COL5A1, CPEB2, CPEB3, CPEB4, CPSF2, CRACD, CREB1, CREB3L2, CRTAM, CSMD1, CSMD3, CTCFL, CXADR, CXCL5, CXXC5, DAB2IP, DACT1, DBT, DCAF6, DDX3X, DDX3Y, DENND4B, DIAPH2, DKK3, DLG2, DLG5, DLGAP2, DMP1, DMXL1, DNAJB12, DNAJB9, DNAJC27, DNAJC30, DOCK4, DOCK5, DOCK9, DPP10, DSC2, DSCAML1, DUS2, DUSP10, DUSP5, DYNLT3, DYNLT5, DYRK2, E2F3, EDEM1, EDNRB, EFNB3, EFR3A, EGR1, EGR2, ELOVL4, EOMES, EP300, EPG5, EPS8, ERBIN, ERC2, ERGIC2, ESRP1, EVI5, EXOC5, FAM110B, FAM133B, FAM135A, FAR1, FARP1, FASLG, FBN1, FBXW7, FCHO2, FHIP2A, FMN2, FMR1, FNBP4, FNDC3B, FNIP1, FOSL2, FOXG1, FOXN2, FOXP2, FREM2, FRS2, FRY, FXR1, FZD10, FZD4, G3BP2, GABBR1, GALNT7, GAP43, GATA2, GATA6, GATAD2B, GDF11, GFPT2, GHR, GIGYF2, GIT2, GLIPR1, GLYR1, GNS, GOLGA1, GOLGA3, GOLGA4, GOLGA8A, GOLGA8B, GPBP1L1, GPM6A, GPR137C, GPR180, GRAMD1B, GRAMD2B, GRHL1, GRIA1, GRIA3, GRM1, GRM7, HAND1, HAND2, HAS3, HCN2, HERC2, HERPUD2, HEXIM1, HHIP, HIPK1, HIPK3, HIVEP1, HNF1B, HOXB8, HYCC2, IDH1, IFNAR2, IKZF2, IKZF4, INSIG1, IQGAP2, ITGA5, ITGA6, ITGAV, ITGB3, ITM2B, ITPR1, ITPRID2, JADE1, JARID2, JMY, JOSD1, JPH2, KAT2B, KBTBD8, KCNA1, KCNC4, KCNK10, KIF1B, KIF3B, KIF5B, KLF2, KLF4, KLHDC10, KLHL14, KLHL18, KLHL31, KMT5B, KSR2, LATS2, LBX1, LEP, LHFPL2, LIN28B, LIN54, LMBR1L, LMO2, LMTK1, LRP1B, LRRC1, LUZP1, LYST, MAN2A1, MAP2K4, MAP3K20, MARCHF4, MARK1, MCU, MED29, MEF2D, MFHAS1, MIA3, MIER3, MINAR1, MKRN2, MMD, MORC3, MPP1, MS4A2, MSRB3, MTF1, MTMR9, MXD1, MYCBP2, MYH9, MYLIP, MYLK, MYO1B, MYO5A, MYT1L, NAV3, NECAP1, NECTIN1, NEDD4L, NEFH, NEFL, NEFM, NEMP1, NF1, NF2, NFAT5, NFATC2IP, NFIA, NFIB, NFIX, NKX2-4, NLK, NOVA1, NOX4, NPNT, NPTN, NPTX1, NR3C2, NR4A3, NRF1, NRK, NSF, NSG1, NSMAF, NSMF, NTRK2, NUP43, OAZ3, OTUD3, OTUD4, PAFAH1B1, PALLD, PAX3, PAX9, PAXIP1, PCDH11X, PCDH11Y, PCDH9, PCGF3, PCMTD1, PCOLCE2, PCYT1B, PDE8A, PDS5B, PDXDC1, PDZD2, PEAK1, PER2, PHACTR3, PHLPP2, PHTF2, PIK3AP1, PIK3R3, PIKFYVE, PIP5K1C, PITPNA, PITPNC1, PITPNM2, PLCL2, PLEKHA1, PLEKHA6, PLEKHB2, PLEKHG3, PLPP3, PLPP7, PLPPR4, POLK, PPCS, PPM1H, PPP1R12A, PPP1R12C, PRDM13, PRKAR2B, PRKCE, PSD3, PSKH1, PTAR1, PTEN, PTGER4, PTPRD, PTPRK, PTPRO, QSER1, RAB14, RAB23, RAB8B, RAD21, RAG1, RANBP17, RAP1B, RASAL2, RBL2, RBM47, RBPMS2, REV3L, RFFL, RFX1, RGL1, RGS17, RGS3, RGS7BP, RNF103, RNF11, RNF141, RNF38, RNF4, RNF44, ROBO1, ROBO2, RPS6KA4, RRBP1, RRN3, RSBN1, RTKN2, SCAF11, SCN3A, SCRG1, SCUBE3, SDC2, SEC24A, SERTAD2, SERTAD3, SESN3, SETD5, SGK3, SGPP1, SH3D19, SH3PXD2A, SHOX, SIM2, SIRPA, SLC10A7, SLC12A5, SLC17A6, SLC24A3, SLC32A1, SLC37A3, SLC38A2, SLC39A6, SLC4A4, SLC6A1, SLC7A11, SLC9A1, SLITRK5, SLX4, SMAD6, SMAD7, SMG1, SNAPC1, SNN, SNX10, SNX13, SOBP, SOCS5, SOCS6, SOSTDC1, SOX11, SOX4, SP1, SPOCK2, SPRYD4, SRPRA, ST6GALNAC5, STARD13, STEAP2, STK39, STRN3, STX17, STXBP5L, SUN1, SUSD1, SYN2, SYNJ1, SYT1, TACC2, TAFA1, TAGAP, TBC1D8, TBL1XR1, TCFL5, TEAD1, TEF, TENM1, TENT4A, TENT4B, TENT5A, TESK1, TEX2, TFAP2E, TGIF1, TMEM143, TMEM154, TMEM255A, TMEM87A, TMF1, TMSB4Y, TNPO1, TOB1, TOB2, TP63, TRAF3, TRAK2, TRAM2, TRHDE, TRIM36, TRIO, TRPM6, TSC1, TTC9, TULP4, TWF1, UBASH3B, UBE2L3, UBE2W, UBE2Z, UBXN4, UGP2, USP28, USP45, USP9Y, UVRAG, VDAC2, VPS4B, VPS54, WASL, WDFY3, WRNIP1, WWP2, XPR1, XRN1, XYLT2, YIPF4, ZBTB40, ZCCHC2, ZDHHC5, ZEB2, ZFC3H1, ZFHX3, ZFHX4, ZNF711, ZNF804A
Column: 41598_2019_40167_MOESM3_ESM.xlsx-hsa-mir-363-TARGET_GENE
Caption: by ST5 and ST6 are the same, i.e., hsa-miR-143, which targets 531 genes (Table **S2**)  Table S2

Genes (99): ABHD2, ADAMTS1, AFF2, AKIRIN1, ARHGEF4, ARID3B, ARK2C, ATAD2B, BCL2L14, BCL9, BSN, BSPRY, BTG2, BUB3, C2CD2L, CALCOCO1, CELSR2, CERS6, CIAO1, CNOT6, COL24A1, CPEB3, CSNK1G1, CTBP2, DBN1, DGKI, DHDDS, DYRK1A, EFNA5, ELAVL1, G3BP2, GAB2, GLYAT, HCN4, HOXB4, HTRA2, IGF1R, IGSF11, IL1RN, KCTD15, KLC4, KLF12, LAMTOR5, LDLRAD2, LRRC14, MARCHF5, MAT2A, MRPL10, MXRA7, MYB, MYH9, MYOM3, NAGA, NALF2, NCDN, NCOA1, NFAT5, NOTCH2, NPTX1, NUFIP2, OCRL, ORAI1, OTX1, PPFIBP2, PRKCA, PTPRF, PURB, RAB24, RALGAPA1, RNF19A, ROBO2, RREB1, SACK1G, SCN3B, SEMA4G, SERF2, SH3PXD2A, SLC44A1, SLC7A6, SMARCAD1, SMARCC1, ST6GAL1, STC1, STIP1, SV2B, SYS1, TET2, TFAP2B, THRA, TRA2B, TSC1, UBE2W, UBR3, VPS37D, ZCCHC17, ZNF2, ZNF276, ZNF449, ZNFX1
Column: 41598_2019_40167_MOESM3_ESM.xlsx-hsa-mir-492-TARGET_GENE
Caption: by ST5 and ST6 are the same, i.e., hsa-miR-143, which targets 531 genes (Table **S2**)  Table S2

Paper: PMC6401044
